Paper: PMC5687749
Source: Rummagene, which extracts columns of genes from supplementary tables. Genes are given as human symbols even where the study used another organism, and not in the table's order.

Column: pone.0188272.s005.xlsx-Supplementary_Table_3-Supplementary_Table_3_Differentially_Expressed_Genes_in_Common_between_AFX_compared_to_both_Keratinocytes_and_Fibroblasts
Caption: 0.05. We carried forward the intersection of both analyses (1446 DEG) for further investigation (**S3 Table**)  Differentially expressed genes in common between AFX compared to both keratinocytes and fibroblasts.(XLSX)  Click here for additional data file
Genes (1289): AACS, AARD, ABCA5, ABCA8, ABCB5, ABCC1, ABCC3, ABCC6, ABHD2, ABI3BP, ACADVL, ACO1, ACOX2, ACTC1, ACVR2A, ADA2, ADAM12, ADAM17, ADAMDEC1, ADAMTS12, ADAMTS14, ADAMTS15, ADAMTS16, ADAMTS4, ADAMTS9, ADCY1, ADGRE1, ADGRE2, ADGRF5, ADGRG6, ADH1B, ADHFE1, ADORA3, AFAP1L1, AGAP1, AGPAT4, AGTR1, AIF1, AIM2, AJUBA, AK3, AKAP13, AKAP6, ALCAM, ALDH1A1, ALDH2, ALDH4A1, ALDH9A1, ALDOC, ALG11, ALMS1, ALOX5, ALOX5AP, AMIGO1, AMPH, ANAPC16, ANGPTL2, ANK2, ANKRD9, ANO10, ANXA2R, AOAH, AOX1, APBB2, APLN, APLNR, APMAP, APOBEC3G, APOL1, APOL3, AR, ARGLU1, ARHGAP24, ARHGAP28, ARHGAP4, ARHGAP42, ARHGAP9, ARHGDIB, ARHGEF4, ARL4C, ARRB2, ARRDC1, ARRDC4, ASNS, ASPN, ASS1, ATP1A2, ATP1B1, ATP2B4, ATP6V0A2, ATP6V0D2, ATP9A, ATRNL1, AZIN2, B3GNT2, B3GNT7, B4GALNT4, BAALC, BABAM2, BACE2, BAHD1, BASP1, BATF2, BCAM, BCL2A1, BCL6B, BCOR, BHLHE40, BHLHE41, BHMT2, BIN2, BMP2, BMPR1B, BOC, BOK, BTK, BTN3A2, BTN3A3, C11orf96, C16orf54, C1QA, C1QB, C1QC, C1QL1, C1QTNF6, C1orf162, C2, C3AR1, C5AR1, C7orf57, CAAP1, CAB39L, CACNA1E, CADM2, CADPS2, CALCOCO1, CAMK2N2, CAND2, CAPG, CARD11, CARD6, CAT, CATSPERT, CATSPERZ, CBLB, CBX7, CC2D1A, CCDC158, CCDC34, CCDC8, CCDC9B, CCL13, CCL18, CCL26, CCL3, CCL4, CCL5, CCL8, CCN4, CCN5, CCNDBP1, CCNG1, CCR1, CCR5, CCR8, CCRL2, CD14, CD163, CD163L1, CD180, CD2, CD209, CD22, CD276, CD28, CD300A, CD300C, CD300E, CD33, CD37, CD3E, CD3G, CD4, CD53, CD68, CD72, CD74, CD84, CD86, CD8A, CD93, CDC7, CDH23, CDIP1, CDK10, CDKL2, CDKL5, CDKN1A, CDKN1B, CEACAM21, CES1, CETN3, CFAP251, CFD, CFH, CH25H, CHCHD3, CHDH, CHRNA1, CHST11, CHSY1, CHSY3, CIBAR1, CLCN4, CLDN14, CLEC12A, CLEC1A, CLEC1B, CLEC4E, CLEC5A, CLGN, CLIC2, CLIC3, CLIP4, CLK1, CLUL1, CMKLR1, CMPK2, CNGA3, CNIH3, CNOT12, CNTN3, CNTN4, COL10A1, COL14A1, COL24A1, COL3A1, COL4A5, COL6A1, COL6A6, COMMD6, COMT, COPS8, CORO1A, CPA3, CPA4, CPB1, CPEB1, CPN2, CPXM1, CPXM2, CR1, CRACD, CREB5, CREG2, CREM, CRIM1, CRIP1, CRLF1, CRTAM, CRYAB, CRYBB1, CRYM, CSF1R, CSF3R, CSNK1A1, CTDSPL, CTHRC1, CTSK, CTSS, CTSW, CTTNBP2, CUBN, CXCL1, CXCL10, CXCL2, CXCL3, CXCL5, CXCL9, CXCR3, CXCR4, CYB5A, CYBB, CYP1B1, CYRIA, CYTH4, D2HGDH, DAB1, DAPK2, DCDC2, DCHS1, DCLK1, DCLRE1B, DCSTAMP, DDIT4, DDR1, DDX11, DEPDC7, DGKI, DHRS3, DIO2, DISC1, DISP1, DLL4, DLX1, DNAAF11, DNAJC12, DNM1, DNM3, DNMBP, DNMT3B, DOCK4, DOCK8, DOK2, DOK3, DOK4, DPEP2, DPT, DPYSL3, DRAXIN, DRD1, DSG2, DTNA, DUSP10, DYRK1B, DYRK3, DYSF, EBI3, ECI1, EDA2R, EDN1, EDNRA, EEF1A1, EEF2, EFEMP1, EFHD1, EGF, EIF3L, EIF4A2, ELFN1, ELL2, EML1, EML2, EMP1, ENPEP, ENTPD7, ENTREP2, EOMES, EPHA2, EPHA3, EPHA4, EPHB2, EPHX1, EPS8L2, EPSTI1, EPYC, ERBB2, ERG, ERICH5, ERMN, ERMP1, ERVV-2, ETFA, ETV1, ETV6, EVI2A, EVI2B, EXTL1, EYA4, F13A1, F2RL3, FABP3, FAIM2, FAM149A, FAM161A, FAM180A, FAM20A, FAM216B, FAM219B, FAM241B, FAM78A, FAM91A1, FAN1, FAP, FBXL3, FBXO41, FBXO44, FCAR, FCER1G, FCGR1A, FCGR2A, FCGR2B, FCGR3A, FCHSD1, FCRLA, FDXR, FER1L6, FERMT3, FGD2, FGD4, FGF7, FGF9, FHAD1, FIBIN, FLI1, FLT4, FMNL1, FMNL2, FMNL3, FNDC1, FNIP2, FOLR2, FOSL2, FOXP1, FOXP2, FOXRED2, FOXS1, FPR1, FPR2, FPR3, FRMD5, FRMD7, FST, FXYD1, FYCO1, FZD1, G6PD, GAB3, GABRB2, GABRE, GAL3ST4, GAMT, GAS7, GASK1B, GATA6, GATD1, GATD3, GBP1, GBP5, GBP7, GCLM, GCNT4, GDNF, GEM, GFI1, GFPT2, GFRA1, GFRA2, GHITM, GIPC1, GJA4, GLA, GLI2, GLI3, GMFG, GNA13, GNAI1, GNG2, GNL2, GNLY, GOLGA8B, GOLM1, GPAT2, GPNMB, GPR141, GPR153, GPR183, GPR3, GPR34, GPR39, GPR4, GPR65, GPR84, GPRC5B, GPRIN3, GPT2, GRIA1, GRTP1, GSC, GSE1, GSTM5, GTF2H2C, GTSF1, GUCY1A1, GUCY1A2, GUCY1B1, GXYLT2, GZMA, GZMB, GZMH, H2AJ, H2BC9, H4C5, HAS2, HAVCR2, HCK, HCLS1, HCST, HDHD2, HEBP2, HECW2, HERC5, HEYL, HGF, HIF1AN, HINT3, HIVEP1, HIVEP2, HK3, HLA-B, HLA-DMA, HLA-DMB, HLA-DOA, HLA-DPA1, HLA-DPB1, HLA-DQA1, HLA-DQB1, HLA-DRA, HLA-DRB1, HLA-DRB5, HMCN1, HMGA1, HNRNPA1, HORMAD1, HOXA3, HOXA4, HOXB2, HOXB3, HOXB4, HOXB5, HOXB6, HOXB7, HOXB9, HOXD4, HOXD8, HPCAL1, HPSE2, HR, HRH1, HRK, HS3ST2, HS6ST1, HSD3B7, HSPA12B, HSPA2, HSPB1, HSPB6, HSPB7, HTR2A, HTRA1, HTRA3, IBSP, ICAM3, ICE2, ID1, ID4, IDO1, IDS, IFI30, IFI44, IFI44L, IFNAR2, IGDCC3, IGDCC4, IGF1R, IGFLR1, IGSF10, IGSF21, IGSF6, IHO1, IKZF1, IKZF3, IL10, IL10RA, IL11RA, IL12RB1, IL15RA, IL16, IL1B, IL21R, IL2RA, IL2RG, IL32, IL4I1, INKA2, INMT, IQSEC1, IRAG1, IRF1, IRF8, IRS2, ISLR2, ITGA3, ITGA7, ITGA9, ITGAL, ITGAM, ITGAV, ITGAX, ITGB2, ITIH5, ITPR1, IVD, JAKMIP2, JCAD, KANK1, KBTBD7, KCND3, KCNE3, KCNH5, KCNJ5, KCNMB4, KCNN3, KCNQ1, KCNQ3, KCNS1, KCTD12, KDR, KERA, KIF21B, KIF25, KIF5C, KIFAP3, KLF10, KLHDC9, KLHL29, KLHL4, KLHL6, KLHL9, KLK4, KLRD1, KLRG1, KMO, KNDC1, KRT18, KRT19, KRT33B, KRT34, KRT38, KRT7, KRT8, KRT81, L1CAM, L3MBTL1, LAIR1, LAMA1, LAP3, LAPTM5, LAT2, LCP1, LCP2, LDB1, LDLRAD4, LDOC1, LEP, LGALS3BP, LGALS9, LGI2, LHFPL2, LILRA1, LILRA2, LILRA5, LILRA6, LILRB1, LILRB2, LILRB3, LILRB4, LILRB5, LIMCH1, LIMS1, LIPE, LMNTD2, LMOD1, LPIN3, LPXN, LRP5, LRRC15, LRRC25, LRRC32, LRRC58, LRRC63, LRRFIP1, LTA4H, LY86, LYN, LYNX1, LYPD6B, LYVE1, LYZ, MACROD2, MAFB, MAGI1, MAP3K2, MAPKBP1, MAPRE2, MAPRE3, MAPT, MARK4, MAS1, MCEMP1, MCM2, MDGA1, ME1, MECOM, MED4, MEF2C, MEFV, MEI1, MEST, METRNL, METTL24, MFAP2, MGMT, MGST1, MIB2, MICAL2, MICU2, MICU3, MIGA2, MILR1, MINAR1, MINK1, MLF1, MLLT11, MLLT3, MLPH, MMP11, MMP13, MMP2, MMP8, MMP9, MNDA, MNS1, MOSPD1, MPEG1, MPP1, MPPED2, MPST, MRC1, MRO, MS4A14, MS4A4A, MS4A6A, MS4A7, MSC, MSR1, MSX1, MTAP, MTCL3, MTHFR, MTRF1L, MUC1, MX2, MYEF2, MYH1, MYH8, MYO1D, MYO1F, MYO1G, MYO7A, MYOCD, NAA16, NADK2, NASP, NATD1, NAXD, NBPF15, NCAM1, NCF2, NCF4, NCKAP1L, NCR3LG1, NDFIP2, NDN, NECAB1, NEDD4L, NEFL, NEU1, NFAM1, NHSL2, NIBAN1, NINJ2, NIPAL2, NIPAL3, NKAPL, NKG7, NKX3-2, NLGN1, NLRP3, NME5, NMI, NMUR2, NOP53, NOS2, NOX4, NPC1, NPR3, NR1D1, NR2F6, NRBF2, NRG1, NRIP3, NRM, NRN1, NRP2, NRROS, NTRK1, NUAK2, NXT1, NYNRIN, OAS2, OAS3, OASL, ODF2L, OGA, OGT, OIT3, OLFML2A, OLFML2B, OMA1, OPLAH, OPN4, OR4F15, OR51E1, OSM, P2RY10, P3H2, PAG1, PAK1IP1, PALM, PAMR1, PAN3, PAPLN, PARP12, PARP14, PARP15, PARVG, PAWR, PAX6, PCDH12, PCDH17, PCDHB10, PCDHB16, PCDHB8, PCDHB9, PCDHGB4, PCK2, PDE4D, PDE5A, PDE7B, PDE8B, PDGFRL, PDHB, PDLIM1, PDLIM2, PDP2, PDPN, PEG3, PFDN5, PGD, PGM2L1, PGRMC1, PGRMC2, PHACTR1, PHACTR3, PHC1, PHF20L1, PHGDH, PIEZO2, PIK3AP1, PIK3CG, PIK3R5, PILRA, PIP4P2, PIR, PITPNM3, PITX2, PLAAT4, PLAU, PLAUR, PLCB2, PLCE1, PLD5, PLEK, PLEKHA6, PLEKHH3, PLPP6, PLTP, PLXDC1, PLXDC2, PLXNB1, PLXNC1, PM20D2, PMEPA1, PNMA8B, PNO1, PNPLA2, PNPLA3, PODXL, POLR1F, POMK, PON2, PORCN, POSTN, PPDPF, PPEF1, PPFIA2, PPFIA4, PPFIBP1, PPP1R3D, PPP1R9A, PPT1, PRAG1, PRELP, PREX1, PRF1, PRKAA2, PRKAG2, PRKAR1B, PRND, PROK2, PROSER2, PRRX1, PRSS12, PSAT1, PSMB8, PSMB9, PTGER2, PTGER4, PTGS1, PTHLH, PTPDC1, PTPN13, PTPN22, PTPN7, PTPRB, PTPRC, PTPRG, PTPRO, PTPRQ, RAB23, RAB31, RAB39A, RAB42, RAB4A, RABGAP1, RAC2, RACK1, RALGPS2, RANBP3L, RANGAP1, RARG, RASGRF1, RASGRF2, RASGRP3, RASGRP4, RASL11A, RASSF4, RASSF7, RCSD1, RDH10, RGN, RGPD3, RGS1, RGS16, RGS17, RGS2, RGS7BP, RHCE, RHOD, RHOH, RIC1, RIMS1, RIPK2, RIPOR3, RNASE1, RNASE6, RNF141, RNF144A, RNF157, ROBO1, ROBO2, ROBO4, ROR2, RPF2, RPL13A, RPL22, RPL22L1, RPL23, RPL23A, RPL27A, RPL3, RPL9, RPP25, RPS18, RPS3, RPS6, RPS6KA6, RPS9, RRAD, RSAD2, RSRP1, RTN4, RTN4RL2, RUBCNL, RUNX2, RUNX3, RXRA, SACK1G, SALL2, SALL4, SAMD12, SAMD4B, SAMD9L, SAMHD1, SAMSN1, SAP130, SASH3, SAT1, SATB2, SBSPON, SCG2, SCIMP, SCPEP1, SDC2, SDC4, SDCBP, SDS, SELENBP1, SELENOO, SELL, SELPLG, SEMA3E, SEMA4G, SERPINA1, SERPINB7, SERPINF1, SERPINI1, SFRP1, SFRP4, SFTPD, SGCG, SGCZ, SGMS1, SH3GLB2, SH3PXD2B, SH3TC1, SH3TC2, SHANK2, SHF, SHISA9, SHISAL1, SHROOM3, SIDT2, SIGLEC1, SIGLEC10, SIGLEC12, SIGLEC14, SIGLEC5, SIGLEC7, SIGLEC9, SIRPB1, SIRPB2, SIRPG, SIT1, SKAP2, SKIDA1, SLA, SLA2, SLAMF1, SLAMF8, SLC10A4, SLC11A1, SLC12A8, SLC1A1, SLC1A3, SLC25A1, SLC25A23, SLC25A27, SLC25A4, SLC27A5, SLC2A12, SLC2A5, SLC30A7, SLC35G1, SLC38A1, SLC41A2, SLC43A3, SLC48A1, SLC4A10, SLC5A12, SLC6A12, SLC6A17, SLC6A7, SLC6A9, SLC7A1, SLC7A5, SLC7A7, SLC7A8, SLCO2B1, SLCO5A1, SLFN11, SLFN12L, SMAD9, SMAP2, SMARCA2, SMKR1, SMYD3, SNAI2, SNAPC3, SNCG, SNRNP70, SNRPG, SNX10, SNX2, SOD2, SOD3, SORCS2, SORT1, SOX4, SP110, SPAG9, SPATA6, SPECC1, SPHK1, SPHKAP, SPI1, SPOCK2, SPON1, SPON2, SPP1, SPSB1, SRGN, SSBP2, SSH2, SSH3, ST6GAL2, ST6GALNAC4, ST8SIA1, ST8SIA4, ST8SIA6, STAB1, STAT4, STK17B, STON2, STRIP2, STX6, SUCLA2, SUGCT, SULF2, SYNGR1, SYNPO2, SYPL2, SYT15, SYT6, TALDO1, TAP2, TASL, TBATA, TBXAS1, TCF7, TCN2, TDO2, TENM3, TESMIN, TEX11, TEX15, TFEC, TGFB2, TGFB3, THEM4, THEMIS2, THSD4, TIE1, TINAGL1, TIPARP, TIPE1, TKT, TLR2, TLR6, TLR7, TLR8, TLR9, TMED4, TMEM123, TMEM129, TMEM132B, TMEM158, TMEM163, TMEM176A, TMEM176B, TMEM209, TMEM233, TMEM236, TMEM244, TMEM245, TMEM25, TMEM35A, TMEM38B, TMEM51, TMEM64, TMEM65, TMEM71, TMEM80, TMEM92, TMSB4X, TNFAIP6, TNFRSF1B, TNFRSF9, TNFSF13B, TNFSF8, TNFSF9, TNIP3, TPD52L1, TPK1, TPMT, TPP1, TPST2, TPT1, TRABD2A, TREM1, TREM2, TREML2, TRHDE, TRIB2, TRIM47, TRIM55, TRIM9, TRPA1, TRPM2, TSPAN11, TSPAN31, TSPO, TST, TTC21A, TTC39C, TUBA1C, TUBB2A, TYROBP, UPF3A, UPK1A, UPP1, USP36, USP53, VAC14, VAV1, VCAM1, VENTX, VGLL4, VMP1, VNN2, VSIG4, WAS, WDR35, WDR75, WHRN, WIPF1, WIPI1, WWC3, WWTR1, XAF1, XCL1, XIRP1, ZBTB18, ZC3H12B, ZCCHC14, ZDHHC2, ZFC3H1, ZFHX3, ZFPM2, ZFYVE21, ZIC1, ZNF106, ZNF219, ZNF229, ZNF267, ZNF33B, ZNF425, ZNF438, ZNF474, ZNF524, ZNF667, ZNF683, ZNF699, ZNF730, ZNF93, ZSCAN12, ZSCAN18, ZSCAN23
